Paper: PMC2676065
Gene lists read by software from the paper's tables and supplementary files (Rummagene). Names were converted to human gene symbols, whatever the organism studied; row order is not kept.

Column: dent03_p0083.nxml--Group
Caption: The results of this study (**Table 2**)  Means ± Standard deviations (SD) in MPa of the shear bond strength of the different experimental groupsG1G2G3G4G5G6G7
Genes (6): BAG6, C6orf47, CLIC1, GPANK1, MSH5, PRB3
